Paper: PMC9592560
Source: Rummagene, which extracts columns of genes from supplementary tables. Genes are given as human symbols even where the study used another organism, and not in the table's order.

Column: mmc2.csv--hsapiens_homolog_ensembl_gene; mmc2.csv--hsapiens_homolog_associated_gene_name
Caption: excluded from the signature. The resulting gene signature of 265 genes is provided in **Table S1**  Table S1. RSC gene list, related to STAR Methods
Genes (223): ABCB1 ABI3 ACSM3 AKR1B1 AKR1B10 ALCAM ANXA1 ANXA3 ANXA5 AP1S3 ARHGAP44 ARHGEF4 ARL14 ARL4C AVPI1 BAIAP2L2 BASP1 BOK C6orf141 CA12 CA2 CAMKK1 CAMSAP2 CAP2 CAPN5 CAVIN3 CCDC92 CCL2 CCN2 CD14 CD44 CD68 CELF2 CGNL1 CKAP2 CKB CLCA4 CLDN1 CLDN4 CLIC3 CLU CNN2 CRYBG1 CTSH CWH43 CXCL1 CXCL10 CXCL16 CXCL2 CXCL5 CXCL9 DAPK1 DDAH1 DYRK3 EMP1 EMP2 ENAH ENDOD1 EPHA2 EPHA4 EPN3 EPOP EPS8L1 ERCC5 EREG ETV5 EYA2 FABP5 FFAR4 FHL2 FKBP9 FLNA FMNL2 FOSL1 FUT2 FXYD3 GADD45B GASK1B GATM GCNT1 GCNT3 GJB3 GLIPR1 GPNMB GPR137B GPX2 GTSE1 HCAR2 HLA-DQB1 HLA-G HMOX1 HSPA1B HSPA2 HSPB1 HSPH1 HYAL1 ICA1 ICAM1 ID2 IFITM3 IL17RE IL1RN IL33 ILDR1 INKA2 IRF1 ITGA2 ITGAV ITGB4 ITPRIPL2 KCNN4 KIFC3 KLF7 KRT15 KRT18 KRT23 LAMA3 LAPTM5 LCN2 LDLR LGALS1 LPCAT4 LRG1 MDM2 MISP3 MRAS MSANTD3 MSLN MSN MST1R MTCL1 MUC3A MUC4 MYH9 NFE2L3 NFKBIA NFKBIZ NOS2 NOXO1 OAS1 OSBPL5 P2RY2 P2RY6 PAQR8 PDZK1IP1 PHLDA1 PHLDA2 PIERCE1 PIMREG PLAU PLAUR PLCD3 PLEKHS1 PLK2 PMEPA1 PPIC PPL PSRC1 PTGS2 RAB11FIP5 RAB15 RACK1 RALGAPA2 RBMS1 RGS19 RHOD RIPK2 RUNX1 S100A14 S100A4 S100A6 SAMD5 SCEL SEMA7A SERPINB9 SH3BGRL2 SLC19A2 SLC39A10 SLC44A2 SLC60A1 SLC7A5 SLCO4A1 SLPI SMIM33 SOCS3 SORL1 SPATA6 SPP1 STX11 SULF2 SYT8 TCIM TCIRG1 TGFBI TGM2 TIMP2 TINAGL1 TLR4 TMEM184C TMEM43 TNF TNFAIP3 TNFAIP8 TNFRSF1B TNFSF9 TNIP3 TNNI2 TNNT2 TNS4 TRAM2 TRIM15 TRIM40 TSPAN4 TSPAN6 TUBA1A VAMP5 VIM VNN1 WFDC2 WWTR1 ZMAT3 ZNF296 ZNF703
